Paper: PMC11732385
Source: Rummagene, which extracts columns of genes from supplementary tables. Genes are given as human symbols even where the study used another organism, and not in the table's order.

Column: zgfazz-27-11-878.nxml-表1-Gene_name
Genes (8): EGFR, MET, KRAS, ALK, ROS1, ERBB2, BRAF, RET
